Paper: PMC11536602
Source: Rummagene, which extracts columns of genes from supplementary tables. Genes are given as human symbols even where the study used another organism, and not in the table's order.

Column: 12950_2024_Article_417.nxml-Table_1-Target_of_miRNA
Genes (22): CCL2, CFH, CXCL10, CYLD, FOXO4, FOXP1, IL6R, INPP5D, KPNA2, NKRF, NLRC5, NLRX1, PELI1, PTEN, RNF11, RNF125, SOCS1, SOCS5, STAT3, TLR4, TRAF3, TRAF6
